Paper: PMC9067524
Source: Rummagene, which extracts columns of genes from supplementary tables. Genes are given as human symbols even where the study used another organism, and not in the table's order.

Column: KONI_11_2069214.nxml--correlation
Caption: of K-RAS and BGN in CRC lesions (R − 0.207; p 0.023) (Figure 1a; **Table 1**)  Correlation of K-RAS and BGN expression to the expression of selected immune modulatory genesmouse genesH2-K1H2-M3TAP1TAP2TAPBPCALRCANXPDIA3ERAP1ERAP2PSMB9PSMB8PSMB10CD274B2MIFNGIFNGR1IFNGR2JAK1JAK2STAT1IRF1
Genes (25): IFNGR1, HLA-G, TAPBP, PSMB10, IFNG, ERAP2, PDIA3, B2M, JAK1, IRF1, HLA-A, IFNGR2, STAT1, TAP1, PSMB8, ERAP1, TAP2, CD274, HLA-C, PSMB9, CANX, HLA-E, CALR, JAK2, HLA-B

Column: KONI_11_2069214.nxml--Unnamed_6
Genes (20): ERAP2, STAT1, TAP2, JAK1, TAPBP, B2M, PSMB10, JAK2, IRF1, TAP1, PDIA3, IFNGR1, ERAP1, IFNG, PSMB9, IFNGR2, CD274, CANX, PSMB8, CALR
